Paper: PMC11872667
Source: Rummagene, which extracts columns of genes from supplementary tables. Genes are given as human symbols even where the study used another organism, and not in the table's order.

Column: mmc1.docx-0-identifiers
Genes (16): PLOD2, PNMT, PLOD1, ALDOC, ACSM4, ALPP, PDE6D, NT5DC3, STEAP1B, FH, MAT2B, NT5M, GSTT2, ERI1, CASP9, AASS
